Paper: PMC2758237
Gene lists read by software from the paper's tables and supplementary files (Rummagene). Names were converted to human gene symbols, whatever the organism studied; row order is not kept.

Column: v1.xml-Table_1-GeneSymbol
Genes (8): CEBPD DLG1 GMPR GRK3 KLRC3 PPP1R3D TACSTD2 TFPI
